Paper: PMC7582964
Source: Rummagene, which extracts columns of genes from supplementary tables. Genes are given as human symbols even where the study used another organism, and not in the table's order.

Column: 41598_2020_74482_MOESM2_ESM.csv--Blue
Caption: Supplementary Information
Genes (219): AMT, ASPH, ARHGEF5, HDAC2, NMT2, GDF10, FOXE1, POU3F2, REL, CDKN1A, CPT2, TCEAL2, UBA2, E2F1, SKI, VCP, LTA, GLI3, HMBS, RALB, CALML4, SPI1, ITIH2, CTSE, PDE4D, ASTN2, PURG, NRAS, SPTLC2, CCT6A, TREM1, VPREB3, FOSB, PRKDC, SUPT5H, GPX3, WNT1, SUPT6H, CTSH, ZNF239, CDK4, SNRPG, MYB, APC, CD164, GRIA3, AQP3, DCK, PTP4A1, TGFBR2, POU6F1, PIK3CG, SYNGR3, PDGFD, RGS7, FAT2, CLIC1, SPINK1, NECAB2, ETS1, ROR1, PRDM4, ADORA1, IL1RAP, ROCK1, TM4SF1, NFIL3, VHL, DDX6, NTRK2, YES1, CPT1A, BCAR3, SRPX, INPP1, HMGB2, CDKN2A, RAF1, PI3, PLP1, HRAS, SGK2, SNED1, NLGN1, ABL1, CCNB1, GK, ST8SIA1, MN1, GFRA1, TBX2, SDHC, MEN1, ALDH1A2, PDCD5, TTC4, LMO4, IRF6, HCK, FBLN1, SVEP1, FLI1, THRB, PDE1C, FOXI1, CD200, VCAM1, HEPH, ARID5B, HMMR, AIM2, CTSF, EEF1G, CRK, LBP, LMCD1, TP53BP2, IBSP, GALK2, RAB27B, RRM2, EGFL6, GAPDH, LTBP2, DAPK3, GALR1, HPGD, CBL, RARB, SSPN, PDK4, AKR1B10, IL1R1, TPI1, KCNMA1, WWOX, NEDD9, RPS9, IGFBP3, DUOX1, AARS1, RXRA, ZFP37, FGF3, RUNX2, NR4A2, MCOLN3, MAFG, HSD17B2, VAV2, HPSE, LMX1B, DSG2, EPHA7, DDX43, NEK2, MBD4, H1-10, SHCBP1, KNTC1, CSF1R, AMFR, ASPM, ETV3, ARRB1, PAPPA, CUL3, FASLG, KCNJ4, MLH1, RAN, PRKAR2B, CA2, MCF2, BZW2, MYCBP, BMP2, GRAP, KCNJ6, FGF5, CBX3, WNT5A, EGLN3, SERPINF1, OSBP, NEFL, SUPT3H, FDX1, PLXNA2, PUS1, JUN, TM7SF3, MELK, FOS, PVALB, PIGB, RBP4, CCN1, DENND2B, POU4F2, BACH2, HDAC9, HOXB6, SNW1, PCYT2, SLC1A4, OSMR, VILL, RAPSN, P2RY14, PENK, LCK, CDKN1C, SPTBN1, MT1M, MAPRE1, TP53, PITX1, NNMT

Column: 41598_2020_74482_MOESM2_ESM.csv--Turquoise
Caption: Supplementary Information
Genes (297): PEX16, SAE1, TOP2A, AEBP1, CALM2, PDZRN4, CXCL3, EXTL2, TACSTD2, UXT, H1-2, GTF3A, RORB, POU2AF1, CCND1, ATP1B2, SCN2B, BUB1B, THPO, KHK, EHD2, TRIP13, DPYS, PC, FES, ASL, GPC3, EGFR, ABHD6, WT1, BCL3, MPL, LEPR, TNNC1, ZNF200, REST, RAB8A, AVPR1B, ETS2, E2F6, MSH2, TFE3, UPK1B, NOD2, PLA2G6, TTK, ANXA9, PRKAB2, ATP5F1C, CXCL2, PMM1, TOPBP1, TUBA8, MAX, TPX2, PDGFB, RNF10, CA12, MRPL46, ELK3, PPL, SLC7A1, XPA, GPR27, KIF14, CDH1, TPR, FBXO5, RARA, AXL, SAFB, ETV6, JUNB, KIF20A, RABIF, BRCA2, CPNE7, MDM2, NMU, CHRD, CPN2, CPM, COMMD3, LYN, UBE2C, NAP1L3, DLX5, MAP3K8, PTPN21, ZNF174, ALAS1, AKR1C1, GLI2, NF1, GAP43, MAP1A, KCNJ3, CD22, MITF, LTB, CACNA1D, BCKDK, HPR, BRCA1, KCNN3, CHD1, DCC, FPGS, TAL1, H2AX, BCL7B, RHOBTB3, KCNK3, GDF3, UBA52, ODC1, PZP, COL4A3, LSM8, CRAT, ABL2, MYCN, TEX15, TNF, BCL2, TES, ARF3, CTBP2, RBPMS, CCNI, CKS2, ETFB, SNX4, COL8A1, KIT, CEP55, EFS, SMARCB1, KLRC3, MYO9B, DTL, PHF1, PRRX1, RPL5, TBCD, FOSL2, PWP1, C2, TIAM1, CDKN3, XPC, PLXNB3, NR2F6, FGF13, BACH1, MAS1, ELK1, DNASE1L3, VAV1, PTK6, CAMK1, SYCP2, KLK11, TESK1, NUSAP1, STK10, LCT, CTSL, CNN1, H2BC5, CXCL1, MGAM, LIMD1, SLA, CYP1B1, AURKA, FBP2, ERCC4, PIM1, ARL4C, FGF6, FGR, SALL1, GBX2, PLA2G2D, SRC, RPS6, GPR88, APOC2, ACTB, PTMA, NKTR, EPHA1, RALA, ERG, IRF3, NCOA4, TM4SF4, PBK, NCAPG, BUB1, LMO3, SLC4A8, TXK, COX5A, SOX11, PEG10, COL4A4, CDKN2B, PRDM14, TALDO1, THRA, TP73, IRF4, FOSL1, GOLGA1, CCDC6, ERBB2, ITPR2, AZGP1, FMO2, CENPA, SFRP1, IL18R1, KIF11, EWSR1, IGFBP5, FYN, KRT14, RB1, SPINK2, EMP1, CDO1, CDK6, ERBB4, FLT1, MTCH1, ANGPT1, NFKB2, MYBL2, MMP28, MOS, ADAMTS5, CENPF, CABIN1, MCC, AGR2, FANCC, GFPT1, HMGA2, RBM6, AKT2, SAP18, NBL1, PHLDA1, FER, AFF2, UGT1A6, COPS5, SNRPA, CYBA, CRKL, PRDM11, SOD3, MYBL1, CCNB2, GPNMB, RPL13, RPL18, LYPLA1, MTHFD2, MAPK10, ME2, ROS1, OCLN, NDUFS2, EPHA3, PTMS, RWDD1, RPS3, CIZ1, WNT2, MBP, PDCD1, RPL38, IL19, H4C8, C1QBP, TIMP3, PGR, CYC1, JUND, MET, SELENBP1, BRAF, HERC3, EEF1E1
